Paper: PMC9825397
Source: Rummagene, which extracts columns of genes from supplementary tables. Genes are given as human symbols even where the study used another organism, and not in the table's order.

Column: 41598_2023_27593_MOESM9_ESM.csv--name
Caption: was obtained (Fig. 2A), with 2955 edges and 160 nodes. CytoNCA plugin in Cytoscape **3**  Supplementary Table 3
Genes (160): ABCG2, ACHE, ACOX1, ADCY2, ADRA2A, ADRA2B, ADRA2C, ADRB1, ADRB2, AKT1, ALOX5, APP, AR, BAX, BCL2, BCL2L1, BIRC5, CA2, CASP1, CASP3, CASP7, CASP8, CASP9, CAT, CAV1, CCL2, CCNA2, CCNB1, CCND1, CD40LG, CD44, CDK2, CDK4, CDKN1A, CHEK2, CHRM1, CHRM3, CHUK, CLDN4, COL1A1, CTSD, CXCL10, CXCL11, CXCL2, CXCL8, CYP1A1, CYP1A2, CYP1B1, CYP2B6, CYP3A4, DPP4, E2F1, E2F2, ECE1, EGF, EGFR, EHHADH, ERBB2, ERBB3, ESR1, ESR2, F3, F7, FN1, FOS, G6PD, GJA1, GSTM1, GSTP1, HADHB, HIF1A, HK2, HMOX1, HPSE, HSD3B1, HSD3B2, HSPA5, HSPB1, HTR3A, ICAM1, IFNG, IGF2, IGFBP3, IKBKB, IL10RA, IL1A, IL1B, IL2RA, IL4, IL6R, INSRR, IRF1, JUN, KDR, LTA4H, MAOA, MAP2K4, MAPK1, MAPK14, MAPK8, MCL1, MDM2, MET, MMP1, MMP2, MMP3, MMP9, MPO, MYC, NCF1, NFE2L2, NFKBIA, NOS2, NOS3, NQO1, NR1I2, NR1I3, NR3C1, ODC1, OPRM1, PARP1, PGR, PLAT, PLAU, PON1, POR, PPARA, PPARD, PPARG, PPP3CA, PRKCA, PRSS1, PTGS1, PTGS2, RAF1, RASSF1, RB1, RELA, RUNX2, RXRA, SCN5A, SELE, SERPINE1, SLC2A4, SLC6A3, SLC6A4, SLPI, SOD1, SPP1, STAT1, SULT1E1, TEP1, THBD, TOP1, TP53, TYR, UGT1A1, VCAM1, VEGFA, XIAP

Column: 41598_2023_27593_MOESM11_ESM.csv--name
Caption: via cross acquisition. The hypergeometric test results of PPI were statistically significant (p < 0.0**5**)  Supplementary Table 5
Genes (26): AKT1, BCL2L1, CASP3, CCL2, CCND1, CD44, CXCL8, EGF, EGFR, ESR1, FN1, FOS, ICAM1, IL1B, JUN, MAPK1, MAPK14, MAPK8, MMP2, MMP9, MYC, PPARG, PTGS2, RELA, TP53, VEGFA

Column: 41598_2023_27593_MOESM10_ESM.csv--name
Caption: 3, and 60 genes greater than the mean were selected (Fig. 2B, Supplementary Table **4**)  Supplementary Table 4
Genes (60): AKT1, APP, AR, BCL2L1, CASP3, CASP8, CAT, CAV1, CCL2, CCND1, CD40LG, CD44, CDK2, CDK4, CDKN1A, CXCL10, CXCL2, CXCL8, EGF, EGFR, ERBB2, ESR1, FN1, FOS, HIF1A, HMOX1, ICAM1, IFNG, IGF2, IL1B, IL4, JUN, KDR, MAPK1, MAPK14, MAPK8, MDM2, MMP1, MMP2, MMP3, MMP9, MPO, MYC, NFE2L2, NFKBIA, NOS2, NOS3, NR3C1, PGR, PPARG, PTGS2, RELA, SERPINE1, SOD1, SPP1, STAT1, TP53, VCAM1, VEGFA, XIAP
